Gene lists read by software from the paper's tables and supplementary files (Rummagene). Names were converted to human gene symbols, whatever the organism studied; row order is not kept.

Genes (7): APC, BCL2, FAM171B, IGF1R, LATS2, PTEN, SIRT1
Column: ott-13-10851.nxml--Direct_targets
Caption: biomarker. They are detectable in blood, and levels correspond with the progression of cancer (**Table 3**)  Effects of miRNAs in clinical applications—miR29b→MMP2, PTENmiR155→HIF1αPTENFAM171BIGF1RBCL2LATS2SIRT1APCBMI1, MRP5

Paper: PMC7602903
